Paper: PMC6030156
Gene lists read by software from the paper's tables and supplementary files (Rummagene). Names were converted to human gene symbols, whatever the organism studied; row order is not kept.

Column: 41598_2018_Article_28280.nxml--Gene_symbol
Caption: the gene signal network analysis, a total of 257 hub nodes (hub genes), including 2**4**  The top 15 betweenness centrality values of the gene signal network analysis. Greater betweenness values indicate genes with greater importanceNRASSPHK2FOSCXCR4PLD1GNAI2PLA2G4FPIK3R2PRKCAASAH1CCL5CCL3UGCGRELAITGB5
Genes (15): ASAH1 CCL3 CCL5 CXCR4 FOS GNAI2 ITGB5 NRAS PIK3R2 PLA2G4F PLD1 PRKCA RELA SPHK2 UGCG
